Paper: PMC7779655
Gene lists read by software from the paper's tables and supplementary files (Rummagene). Names were converted to human gene symbols, whatever the organism studied; row order is not kept.

Column: v1.xml-Table_1-Copper_trafficking
Genes (9): ATOX1, ATP7A, ATP7B, CCS, COX17, MCAT, SCO1, SCO2, SLC31A2
